Source: Rummagene, which extracts columns of genes from supplementary tables. Genes are given as human symbols even where the study used another organism, and not in the table's order.

Genes (9): CPT1A CPT2 GALK1 GALT IVD PCCA PCCB SLC25A13 SLC25A20
Column: 41439_2020_97_MOESM2_ESM.docx-0-GALE
Caption: section to nonconsanguineous parents. His birth weight was 2740 g. Newborn screening showed elevated C**1**  Supplementary Table 1 The 60 target genes of our DNA panel

Genes (9): ABCD4 BTD HCFC1 HLCS MAT1A MTHFR MTR MTRR SLC5A6
Column: 41439_2020_97_MOESM2_ESM.docx-0-CBS
Caption: section to nonconsanguineous parents. His birth weight was 2740 g. Newborn screening showed elevated C**1**  Supplementary Table 1 The 60 target genes of our DNA panel

Genes (9): ASL CPS1 MMAA MMAB MMACHC MMADHC MMUT NAGS OTC
Column: 41439_2020_97_MOESM2_ESM.docx-0-LMBRD1
Caption: section to nonconsanguineous parents. His birth weight was 2740 g. Newborn screening showed elevated C**1**  Supplementary Table 1 The 60 target genes of our DNA panel

Genes (9): BCKDHA BCKDHB DBT DLD GCH1 PCBD1 PTS QDPR SPR
Column: 41439_2020_97_MOESM2_ESM.docx-0-ASS1
Caption: section to nonconsanguineous parents. His birth weight was 2740 g. Newborn screening showed elevated C**1**  Supplementary Table 1 The 60 target genes of our DNA panel

Genes (9): ACADM ACADVL GCDH HADHA HADHB HMGCL HSD17B10 SLC22A5 SLC52A1
Column: 41439_2020_97_MOESM2_ESM.docx-0-PAH
Caption: section to nonconsanguineous parents. His birth weight was 2740 g. Newborn screening showed elevated C**1**  Supplementary Table 1 The 60 target genes of our DNA panel

Genes (8): ACAT1 AUH ETFA ETFB ETFDH MCCC1 MCCC2 SLC52A3
Column: 41439_2020_97_MOESM2_ESM.docx-0-SLC52A2
Caption: section to nonconsanguineous parents. His birth weight was 2740 g. Newborn screening showed elevated C**1**  Supplementary Table 1 The 60 target genes of our DNA panel

Paper: PMC7118068
